Source: Rummagene, which extracts columns of genes from supplementary tables. Genes are given as human symbols even where the study used another organism, and not in the table's order.

Genes (8): SLC7A11, SLC3A2, GAPDH, MMP13, ACSL4, SERPINE2, COL3A1, COL1A1
Column: 41420_2025_2401_MOESM1_ESM.docx-2-Gene_Name

Genes (9): SERPINE2, COL3A1, GPX4, MMP13, COL1A1, GAPDH, SLC7A11, ACSL4, SLC3A2
Column: 41420_2025_2401_MOESM1_ESM.docx-3-Target_protein

Genes (79): LRCH3, DACT2, MAGOH, SFT2D2, CHUK, TAPBP, RPL36A, ENDOG, MTURN, BCAP29, CLEC2B, RAB27A, ZNFX1, CRABP2, STEAP2, FILIP1L, SERPINE2, KLC4, PROCR, CMTR1, SPARC, HLA-E, POLR1G, OAS2, ITPR3, SLFN5, BAG2, NUCKS1, PLA2G4A, RPL21, VRK2, HLA-A, TOP1, LITAF, SUPV3L1, CBX5, SLC34A3, PSG5, SNTB2, SHKBP1, PLSCR1, STEAP1, CD47, ZFP36L1, CD109, SLC25A20, AGPAT3, OAS3, CIRBP, IFNG, COL1A1, COLEC12, PTGIS, ENAM, PAWR, DLGAP5, HTRA1, UBA52, RPL4, DAG1, RPL13, MLKL, RBM33, MGAT1, IL17RA, LRATD1, NUP35, C1GALT1, CYP1B1, RPL17, SLC9A7, VEZT, TMUB2, PALLD, COL16A1, TLN2, PKIG, FBXO7, ITM2B
Column: 41420_2025_2401_MOESM5_ESM.xlsx-IFNy_CTRL_significant-GeneName

Paper: PMC12053758
